Gene lists read by software from the paper's tables and supplementary files (Rummagene). Names were converted to human gene symbols, whatever the organism studied; row order is not kept.

Genes (6): GLIS3 NEUROD1 PAX6 RFX6 UCP2 WFS1
Column: supp_gr.212720.116_Supplemental_Table_S11.xlsx-Monogenic_Diab_Risk_Genes_ANOVA-Unnamed_2
Caption: Supplemental Material

Genes (226): ABCC8 ABO ADAM30 ADAMTS9 ADCY5 ADRA2A AFF3 AGMO AMT ANK1 ANKRD55 AP3S2 ARAP1 ARL15 ATP11A BACH2 BCAR1 BCL11A BCL2 BLK BLTP3A C2CD4A C2CD4B CAMK1D CCDC63 CCND2 CD226 CD69 CDC123 CDKAL1 CDKN2A CDKN2B CEL CILP2 CISD2 CLEC16A COBL CPA1 CPE CRY2 CTLA4 CTSH CYBA DCD DDX31 DEXI DGKB DIO3 DLK1 DNLZ DPYSL5 DUSP8 DUSP9 EIF2AK3 ELP1 ERAP2 ERBB3 FADS1 FAF1 FAM13A FN3K FOXA2 FTO G6PC2 GATA4 GATA6 GCC1 GCK GCKR GIPR GLIS3 GLP1R GLS2 GLUD1 GNAS GPSM1 GRB10 GRB14 GRK5 HADH HBS1L HECTD4 HFE HHEX HIP1 HK1 HLA-DRB1 HMG20A HMGA2 HNF1A HNF1B HNF4A IAPP IDE IER3IP1 IFIH1 IGF1 IGF1R IGF2BP2 IL10 IL2 IL27 IL2RA IL7R INS IRS1 JAZF1 KANK1 KCNJ11 KCNK16 KCNQ1 KL KLF11 KLF14 KLHL42 LAMA1 LARP6 LEP LGR5 LPP LYPLAL1 MACF1 MADD MAEA MAP3K19 MC4R MNX1 MPHOSPH9 MSMO1 MTNR1B MYB MYL2 MYO9B NEUROD1 NEUROG3 NOTCH2 OAS1 OR4S1 ORMDL3 P2RX2 PAM PAX4 PAX6 PCSK1 PDGFC PDK1 PDX1 PEPD PGM1 PHTF1 PLAGL1 POU5F1 PPARG PPIP5K2 PPP1R3B PRC1 PRKCQ PRM3 PROX1 PRSS1 PSMD6 PTF1A PTPN11 PTPN2 PTPN22 PTPRD RAB5B RASGRP1 RBM43 RBMS1 REG1B RFX6 RMI2 RND3 RREB1 RSPO3 RTL1 SGCG SGSM2 SH2B3 SIX2 SIX3 SLC16A1 SLC16A11 SLC16A13 SLC19A2 SLC29A3 SLC2A2 SLC30A8 SPRY2 SPTA1 SRR SSR1 ST6GAL1 SYN2 TBC1D30 TBC1D4 TCERG1L TCF19 TCF7L2 TET2 THADA TLE1 TLE4 TMEM154 TMEM163 TMEM79 TMPRSS6 TNP2 TOP1 TP53INP1 TPT1 TRAFD1 TSPAN8 TYK2 UBASH3A UBE2E2 UCP2 VEGFA VPS26A WARS1 WFS1 ZBED3 ZFAND3 ZFAND6 ZMIZ1
Column: supp_gr.212720.116_Supplemental_Table_S11.xlsx-GWAS_Gene_List-Gene_Symbol
Caption: Supplemental Material

Genes (537): ABCB4 ABCB9 ABCC6 ABCG2 ABO ACOT4 ACP2 ACP6 ACSM1 ADA ADA2 ADAM21 ADAM32 ADAMTSL1 ADCY10 ADCY4 ADCY5 ADH4 ADRA2A AGA AGBL1 AGMO AGPS AGXT AKAP3 AKR1E2 ALOX12 ALPL AMDHD1 AMT ANK1 ANO1 ANPEP AOAH AP3S2 AP4B1 APBB1IP APOBEC3G APOL4 APOLD1 ARAP1 ARHGAP40 ARHGEF26 ARHGEF35 ARL17A ARL17B ATG10 ATP12A ATP1B2 ATP23 ATP2C2 ATP8B4 AXDND1 BDH1 BKGD BLOC1S1 BMP10 BORCS7 BPGM BRPF3 BTNL2 BTRC C10orf143 C11orf21 C15orf40 C1QL3 C2CD2L C4orf33 C9orf152 C9orf43 CAB39L CABCOCO1 CAMK1D CAT CCDC122 CCDC163 CCDC32 CCDC85A CCL4L1 CCL4L2 CCNK CCR6 CCZ1B CDC123 CDC25A CDC7 CDO1 CDSN CELA2B CFAP100 CFAP95 CFHR3 CHPT1 CHRNA2 CHRNB4 CHRNE CHURC1 CIAPIN1 CIB2 CIMIP6 CLIC6 CLIP4 CLXN CNGA1 CNN3 CNTLN COG7 COL13A1 COL2A1 COPG2 CPNE1 CRISP2 CSMD1 CTRC CXCL17 CYP1A2 CYP2C9 CYP3A5 DAPK2 DCAF4 DCSTAMP DCTN5 DDC DDO DDTL DDX11 DDX60L DEMA1 DEUP1 DGKB DHFR DHRS4L2 DHX35 DIO1 DIO2 DIP2B DIS3L DIS3L2 DLL1 DMBT1 DNAJC15 DRC2 DRC8 DYDC1 ECE2 EDN2 EDN3 EEF1AKMT3 EFCAB13 EFHB EFHD1 ELFN2 ELP3 ENOSF1 EPDR1 EPHA4 EPHX2 ERAP1 ERAP2 ERICH3 ERMN ERV3-1 ESPNL EXOSC6 FAAP24 FADS1 FAHD1 FAM124A FAM162B FAM178B FAM221A FAM228A FANCF FANCG FBN2 FBXO2 FBXW8 FCER1A FCGR2A FCMR FERD3L FGF23 FGF9 FILIP1 FLG FMN1 FN3KRP FOXA1 FOXO3B FOXRED1 FRA10AC1 FTSJ3 FUT2 FUT9 G6PC2 GABRA5 GAD1 GAS2 GATC GBP3 GLDC GLI3 GLIPR1 GLIPR1L2 GNRHR GP5 GPBP1 GPR149 GPX7 GRHL1 GRHPR GRIA4 GRM7 GSTM1 GSTM3 HACD4 HAUS1 HEMK2 HEPHL1 HFE HLA-A HLA-B HLA-C HLA-DMA HLA-DPB1 HLA-DQA1 HLA-DQA2 HLA-DQB1 HLA-DQB2 HLA-DRA HLA-DRB1 HLA-DRB5 HNMT HNRNPL HOXA7 HOXC8 HS3ST4 HSD17B12 HSPA12A HSPA4L HTR2B ICE1 IDI2 IFT46 IKBKE IL18 IL21R IP6K3 IQCB1 ITGB3BP ITPKB JRK KANSL1 KCNA1 KCNA4 KCND3 KCNH7 KCNJ5 KCNJ6 KCNK13 KCNK17 KCNK6 KHDC1 KIF6 KLB KLHDC7A KLRC1 KNSTRN KRT40 KSR2 KY KYAT3 L1TD1 LDAH LDHC LGI3 LIAT1 LILRA2 LIPT1 LRFN3 LRRC23 LRRC37A2 LRRC69 LRRIQ3 LRRTM2 LSAMP LY75 LYRM4 MAB21L4 MADD MAG MAP6D1 MCM8 MCMBP MCOLN2 MCOLN3 METTL18 MGAT5 MICA MICB MINAR1 MLC1 MLH3 MMP7 MRGPRE MRPL21 MSH3 MTNR1B MYBPHL MYEOV MYH10 MYOM2 NAAA NAPG NARS2 NAT8 NBPF3 NDUFA10 NDUFA3 NDUFB7 NDUFV3 NEUROD4 NFATC4 NKX6-3 NLRP3 NOCT NOM1 NOMO3 NPY1R NQO2 NSFL1C NT5C3B NT5E NTNG1 NTPCR NUDT2 OBSL1 OPN1SW OR2B11 OR3A2 OR7D2 OSGEP OXER1 PAK5 PALM2AKAP2 PAQR6 PAX8 PCARE PCCB PCDHB8 PCGF5 PCP4 PCP4L1 PCSK1 PDZK1IP1 PEX5L PEX6 PGLYRP4 PGM5 PIBF1 PLA2G2A PLCL1 PLEKHM1 PLIN3 PLPPR5 PM20D1 POFUT3 POGLUT1 POGLUT3 POLR2J2 POLR2J3 POM121L2 POMZP3 PON1 POP5 PPFIBP1 PPIL3 PPP1R1C PPP4R3B PRKAG2 PRPH2 PRUNE2 PSG4 PSMC5 PSMD13 PSORS1C1 PSORS1C2 PSRC1 PTGER4 PTH2R PTTG2 PVR PYROXD1 QPCT QSOX2 RAB36 RAD21L1 RASSF8 RBIS RBM6 RBMXL1 REP15 RGS17 RHD RIMS3 RIN2 RNF141 RNF144A RNF168 RNF212 ROR2 RPS23 RPS26 RTL1 RWDD2B SAPCD1 SASH1 SAXO2 SERPINC1 SETD9 SGCA SH3YL1 SIGLEC12 SIGLEC16 SIRAL2 SIRPD SLC11A1 SLC12A8 SLC19A3 SLC1A6 SLC1A7 SLC25A26 SLC25A51 SLC2A9 SLC41A3 SLC44A5 SLC45A4 SLC5A11 SLC9C1 SMC2 SNAI3 SNX16 SNX19 SNX32 SPATA22 SPATA32 SPG21 SRD5A3 SRI SRR SRSF12 SSPN ST6GAL1 ST7L ST8SIA6 STARD10 STK11IP STMP1 STOX1 STYXL1 SUCLG2 SURF1 SV2B SYNDIG1L SYPL2 TAC4 TAMM41 TAPBPL TCF12 TCF7L2 TDRD5 TFB1M TFF1 THNSL2 THSD7B TIPIN TLL2 TLR6 TMED6 TMEM102 TMEM163 TMEM18 TMEM45A TMPRSS6 TPMT TRAPPC4 TRMO TRMT61B TRPV4 TSFM TSGA10 TSGA13 TSHB TSHZ2 TSPAN12 TSPAN33 TSPYL5 TTC12 TUBA8 TYW1B UBE2U ULK4 UPK3BL1 UROS USP40 USP6NL UVSSA VIT VPS13A VWDE WARS1 WARS2 XKR9 XRRA1 YARS2 ZBTB32 ZFAND2A ZFP57 ZFP69 ZMIZ1 ZNF100 ZNF107 ZNF117 ZNF208 ZNF215 ZNF256 ZNF300 ZNF468 ZNF584 ZNF670 ZNF732 ZNF736 ZNF786 ZNF83 ZNF880 ZNF98 ZP3
Column: supp_gr.212720.116_Supplemental_Table_S11.xlsx-eQTL_List-Gene_Symbol
Caption: Supplemental Material

Genes (230): ABCF2 ABRAXAS1 ACADSB ACTB ACTG1 ACTN1 ACTR3C ADAT1 ADSS1 ALDH1L2 ALDOA ANP32A AP2A2 ARHGAP29 ATG10 BRWD1 CARHSP1 CBX5 CCDC150 CCM2 CCT2 CDH12 CEMIP2 CERS5 CHGA CLDN12 CLPP CLTA CNOT10 COX4I1 COX7A2L CPE CRYZL1 DBT DGKB DLK1 DNAJA3 DNASE1 DOCK6 DPH1 DTWD2 EEF1A1 EEF1G EIF3I ENO1 ENO2 ERO1B ESYT2 EXOC2 F11 FAM217B FAM227A FARSB FLNB FNBP1 FRMPD1 FSD2 FTH1 FTL GALNT1 GALNT10 GAPDH GIT2 GLS GLUL GNAS GNPTAB GORASP2 H1-4 HADHB HELLS HNRNPM HSP90AB1 HSPA5 HSPA8 HSPD1 INS IPO8 IRF9 JMJD6 KANK1 KDSR KIF27 KREMEN1 KRT8 LEPROTL1 LRRC37A LRRC41 LSM11 LTO1 MACC1 MAP3K9 MED29 MIMS1 MORF4L2 MPDU1 MR1 MRPS15 MRPS18B MTHFR MTMR11 MYADM MYL6 MYO19 NACA NDRG1 NDUFB8 NECAP2 NFIA NHP2 NUDT22 NUP43 NVL OAZ1 OGDH OSTC P4HA1 PABPC4 PAK1 PCCB PDCD7 PDE12 PDHA1 PDZD8 PEAK1 PGK1 PLAC8 POLR1C POLR2A POLR3K PPM1G PRKAA1 PRKN PRMT2 RBFOX3 RBIS RETREG2 RMDN1 RNFT2 RNH1 RNPS1 RPL3 RPL30 RPL32 RPL35 RPL35A RPL36 RPL37 RPL5 RPL9 RPS15 RPS28 RPS3 RPS3A RPS7 RPSA SCG2 SEC22A SELENOH SELENOK SETDB2 SETX SH3BP2 SHFL SIN3B SIRT2 SLC13A5 SLC25A39 SLC25A6 SLC38A6 SLC39A4 SLC66A1 SMC4 SNRNP200 SP100 SPCS2 SPOPL SPP1 SPTLC1 SPTLC2 SQSTM1 STAT5B STT3A STX16 STX1A SUCO SYT13 SYT17 TADA1 TANC2 TARS3 TIPIN TJAP1 TMED9 TMEM130 TMEM154 TOP1 TOR1AIP2 TPI1 TRIP4 TRMT9B TRPM6 TSC2 TTC9C TTR TUBA1B TUBA1C TUBB TUBGCP6 UBAC2 UNC45A USP4 VASH2 VRK3 WASF2 WDR17 ZFP30 ZFP64 ZFP82 ZHX3 ZNF260 ZNF3 ZNF395 ZNF468 ZNF567 ZNF655 ZNF7 ZNF793 ZNF839 ZNF841
Column: supp_gr.212720.116_Supplemental_Table_S13.xlsx-Beta_DEGs_in_Segerstolpe_et_al-Gene_symbol
Caption: Supplemental Material

Genes (23): ACADSB BRWD1 CHGA DLK1 DOCK6 ERO1B F11 GALNT1 GNAS H1-4 LTO1 SLC38A6 SLC39A4 SNRNP200 SP100 SPP1 SYT13 TANC2 TMEM130 TSC2 TUBB TUBGCP6 VRK3
Column: supp_gr.212720.116_Supplemental_Table_S13.xlsx-Beta_DEGs_Lawlor_Wang_Overlap-Gene_symbol
Caption: Supplemental Material

Genes (74): ABCF2 ACTR3C ADAT1 ADSS1 ALDOA ANP32A AP2A2 ARHGAP29 ATG10 BRWD1 CHGA CNOT10 COX4I1 CPE CRYZL1 DBT DGKB DLK1 DNASE1 DTWD2 ERO1B EXOC2 FARSB FRMPD1 FTL GLS GNAS HSPA5 INS IPO8 KANK1 KDSR KREMEN1 KRT8 MPDU1 MR1 MRPS18B NDUFB8 NFIA NUDT22 NUP43 OAZ1 PEAK1 PLAC8 RBFOX3 RNFT2 RPL32 RPL35 RPL36 RPL37 RPS15 SCG2 SELENOH SETDB2 SHFL SIN3B SP100 STAT5B SUCO SYT13 SYT17 TMEM130 TRMT9B TSC2 TTR TUBGCP6 UBAC2 UNC45A VRK3 ZFP30 ZNF260 ZNF3 ZNF793 ZNF839
Column: supp_gr.212720.116_Supplemental_Table_S13.xlsx-Beta_DEGs_Lawlor_Segerstolpe_Ov-Gene_symbol
Caption: Supplemental Material

Genes (11): BRWD1 CHGA DLK1 ERO1B GNAS SP100 SYT13 TMEM130 TSC2 TUBGCP6 VRK3
Column: supp_gr.212720.116_Supplemental_Table_S13.xlsx-Beta_DEGs_All_studies-Gene_symbol
Caption: Supplemental Material

Genes (125): ACTB ACVR1 ALG11 ARMC9 ARNT2 AS3MT ATP2A2 B2M BCKDHB BCLAF3 BEX1 BIRC5 BNIPL C14orf132 CD36 CDH18 CERS5 CFAP251 CHRNB1 COG1 CTNNB1 DCTN5 DDX19A DPF2 ELP3 EPN2 FARP1 FRMD4B GALM GALNT10 GDA GNAS GNL3L GPX3 H3-3B H4C3 HELLS HLA-B HLA-G HUS1 INAVA IRGQ KBTBD2 KIAA0319L KLB KLHL24 LAMP1 LASP1 LIN52 LPIN3 LRTOMT LYZ MORC3 MOSPD2 NGLY1 NISCH NKAPD1 NPAS2 NT5C2 NT5DC3 OGDH OGFOD1 OTUD6B PAK4 PEX1 PGPEP1 PHLDB1 PIK3CB PLEKHH3 POLR3GL PPFIBP1 PRKAA1 PRSS23 PSTK RBBP5 RBM33 RFLNB RFT1 RNF14 RNF220 RPAP1 SERPINB9 SHC1 SIRAL2 SLC31A1 SLC35A3 SLC5A5 SMARCA4 SMYD4 SNUPN SOD2 SOX6 SPAST SPG21 SPRYD3 SRP68 SS18 SSH2 STK25 TBC1D10B TBC1D20 TBL1XR1 TEP1 TGM2 TMEM236 TRPM6 TTC39C TUBGCP5 WDR45 WDR73 WWTR1 YEATS2 ZC3H6 ZC3HAV1 ZCCHC9 ZNF200 ZNF37A ZNF430 ZNF528 ZNF532 ZNF555 ZNF568 ZNF583 ZNF587 ZNF766
Column: supp_gr.212720.116_Supplemental_Table_S13.xlsx-Alpha_DEGs_in_Wang_et_al_2016-Gene_symbol
Caption: Supplemental Material

Genes (133): ACTB ACVR1 ALG11 ARMC9 ARNT2 AS3MT ATP2A2 B2M BCKDHB BCLAF3 BEX1 BIRC5 BNIPL C14orf132 CD36 CDH18 CERS5 CFAP251 CHRNB1 COG1 CTNNB1 DCTN5 DDX19A DESI1 DPF2 ELP3 ELP6 EPN2 FARP1 FRMD4B GALM GALNT10 GDA GINM1 GNAS GNL3L GPX3 H3-3B H4C3 HELLS HLA-B HLA-G HUS1 INAVA IRGQ KANSL1L KANSL3 KBTBD2 KIAA0319L KLB KLHL24 LAMP1 LASP1 LIN52 LPIN3 LRTOMT LYZ MICU2 MORC3 MOSPD2 NGLY1 NISCH NKAPD1 NPAS2 NT5C2 NT5DC3 OGDH OGFOD1 OTUD6B PAK4 PEX1 PGPEP1 PHLDB1 PIK3CB PLEKHH3 POLR3GL PPFIBP1 PRKAA1 PRSS23 PSTK RBBP5 RBM33 RFLNB RFT1 RNF14 RNF220 RPAP1 SERPINB9 SHC1 SIRAL2 SLC31A1 SLC35A3 SLC5A5 SMARCA4 SMYD4 SNUPN SOD2 SOX6 SPAST SPG21 SPRYD3 SRP68 SS18 SSH2 STK25 TBC1D10B TBC1D20 TBL1XR1 TEP1 TGM2 TMEM236 TRPM6 TTC39C TUBGCP5 USB1 WDR45 WDR73 WWTR1 YBX3 YEATS2 ZC3H6 ZC3HAV1 ZCCHC9 ZNF200 ZNF37A ZNF430 ZNF528 ZNF532 ZNF555 ZNF568 ZNF583 ZNF587 ZNF766
Column: supp_gr.212720.116_Supplemental_Table_S13.xlsx-Alpha_DEGs_in_Segerstolpe_et_al-Gene_symbol
Caption: Supplemental Material

Genes (19): ACVR1 B2M BIRC5 CD36 CFAP251 CHRNB1 FRMD4B H4C3 HLA-B LAMP1 NISCH PAK4 PHLDB1 SLC35A3 SMYD4 TRPM6 TTC39C ZC3H6 ZNF555
Column: supp_gr.212720.116_Supplemental_Table_S13.xlsx-Alpha_DEGs_Lawlor_Wang_Overlap-Gene_symbol
Caption: Supplemental Material

Genes (41): B2M BCKDHB BCLAF3 CD36 CDH18 CERS5 DDX19A DESI1 GNAS GNL3L H4C3 HLA-B KBTBD2 KIAA0319L KLB KLHL24 MICU2 NGLY1 NT5DC3 OGFOD1 PEX1 PGPEP1 PLEKHH3 PPFIBP1 PRKAA1 PRSS23 RNF220 SERPINB9 SHC1 SLC35A3 SMYD4 SOX6 SPAST SPG21 SSH2 TBC1D20 TBL1XR1 TGM2 TMEM236 ZC3H6 ZC3HAV1
Column: supp_gr.212720.116_Supplemental_Table_S13.xlsx-Alpha_DEGs_Lawlor_Segerstolpe-Gene_symbol
Caption: Supplemental Material

Genes (7): B2M CD36 H4C3 HLA-B SLC35A3 SMYD4 ZC3H6
Column: supp_gr.212720.116_Supplemental_Table_S13.xlsx-Alpha_DEGs_All_studies-Gene_symbol
Caption: Supplemental Material

Genes (19): EFHC1 FAM149A FBXO41 GAB2 GALC IDH3G INS LAPTM4B NIP7 PSMD4 RCOR1 RTL5 SAMD3 SPDYE2 TENT5C TINF2 TSPAN6 TTC8 ZSWIM7
Column: supp_gr.212720.116_Supplemental_Table_S13.xlsx-Delta_DEGs_in_Wang_et_al_2016-Gene_symbol
Caption: Supplemental Material

Genes (21): EFHC1 ERLN FAM149A FAM217B FBXO41 GAB2 GALC IDH3G INS LAPTM4B MTFR1L NIP7 PSMD4 RCOR1 RTL5 SAMD3 TENT5C TINF2 TSPAN6 TTC8 ZSWIM7
Column: supp_gr.212720.116_Supplemental_Table_S13.xlsx-Delta_DEGs_in_Segerstolpe_et_al-Gene_symbol
Caption: Supplemental Material

Genes (1778): AACS AADAC AARS1 AASS ABCA1 ABCA5 ABCB1 ABCC10 ABCC8 ABCC9 ABCD3 ABCD4 ABCF1 ABCF3 ABI2 ABLIM1 ABLIM3 ACAD11 ACAT1 ACAT2 ACER3 ACLY ACO2 ACSL1 ACTA1 ACTB ACTG1 ACTR2 ACVR1 ACVR1C ACVRL1 ADAM12 ADAM17 ADAMDEC1 ADAMTS4 ADAMTSL3 ADAR ADCYAP1 ADGRA3 ADGRF5 ADH5 ADNP AEBP2 AFF1 AGO1 AGPAT1 AGR2 AGT AGTPBP1 AHCY AKAP12 AKAP13 AKAP9 AKR1A1 AKR1B1 AKR1B10 AKT1 ALCAM ALDH1A1 ALDH1A3 ALDH6A1 ALDOA ALG9 ALOX5AP AMFR AMPD2 AMPD3 AMY2A ANAPC13 ANAPC4 ANGPT2 ANKFY1 ANKHD1 ANKRD10 ANKRD12 ANKRD17 ANKRD36 ANKRD36C ANO5 ANP32E ANXA1 ANXA2 ANXA3 ANXA4 ANXA5 ANXA7 AP1G2 AP2B1 AP3B1 APC APEX1 API5 APLP2 APOL2 AQP1 AQR ARCN1 AREL1 ARF4 ARFGEF2 ARFGEF3 ARHGAP1 ARHGAP12 ARHGAP8 ARHGEF12 ARHGEF6 ARID1B ARID4B ARID5B ARIH2 ARL1 ARL17B ARL6IP1 ARNT ARPC2 ARPC4 ARPP19 ARRDC3 ARRDC4 ASAH1 ASAP1 ASCC3 ASH1L ASNS ASNSD1 ASPH ASTN2 ASXL3 ATF2 ATF6 ATG12 ATL3 ATP13A3 ATP2A2 ATP2B4 ATP5F1A ATP5F1B ATP5PB ATP6AP2 ATP6V0B ATP6V1A ATP6V1B2 ATP6V1D ATP9B ATRAID ATRNL1 ATRX ATXN7L3B AXL AZIN1 B2M B3GNT5 B4GALT4 BACE1 BACE2 BAG3 BAG4 BAZ1A BAZ2A BAZ2B BCAT1 BCCIP BCHE BCL2L13 BCLAF1 BEX1 BGN BICC1 BIRC3 BIRC6 BLOC1S6 BLTP1 BLZF1 BMERB1 BMP5 BMS1 BNIP2 BNIP3L BOD1L1 BORA BPTF BRD3 BRD7 BRD8 BROX BRWD1 BSCL2 BTBD3 BTG2 BZW1 C14orf132 C1QB C1S C1orf198 C2orf68 C5orf22 C6orf62 CA12 CA5B CABP7 CACNA1D CACNA2D1 CACNB2 CACUL1 CADM1 CADPS CALCOCO2 CALCRL CALD1 CALM1 CALM2 CALU CAMK2D CAMK2G CANX CAP1 CAPN2 CAPZA1 CAPZA2 CAPZB CASP4 CASR CAST CBX5 CBX6 CCDC102B CCDC30 CCDC47 CCL2 CCL28 CCL5 CCND2 CCNI CCNL1 CCNL2 CCNT1 CCT3 CCT5 CCT7 CCT8 CD164 CD200 CD22 CD2AP CD44 CD46 CD47 CD59 CD63 CD74 CD9 CD93 CD99 CD99L2 CDC42BPA CDC42SE2 CDCP1 CDH1 CDIP1 CDK6 CDKN1A CDKN1C CDS2 CDV3 CDYL CEACAM5 CEACAM6 CEACAM7 CELA2A CELA2B CELA3A CELA3B CELF1 CEP135 CEP350 CEP41 CEP85 CERS2 CFC1 CFI CFTR CHD2 CHD7 CHD9 CHGA CHGB CHID1 CHMP3 CHORDC1 CHP1 CHST15 CKAP5 CLASP2 CLCC1 CLCN3 CLDN1 CLIC1 CLK1 CLPS CLTC CLU CNBP CNDP2 CNOT1 CNOT6 CNOT6L CNOT7 CNOT9 CNP CNTN1 CNTN4 CNTRL COL1A1 COL1A2 COL3A1 COL4A1 COL6A3 COLGALT1 COPB1 COPB2 COPG1 COPS4 COPZ1 COQ8A COX15 COX4I1 COXFA4L3 CP CPA1 CPA2 CPA3 CPB1 CPD CPE CPEB4 CPM CPNE3 CPT1B CRISP3 CRISPLD2 CRKL CRMP1 CRP CRYAB CS CSDE1 CSNK1A1 CSNK2A1 CSNK2A2 CSRP1 CTDSP2 CTNNA1 CTNND1 CTRB1 CTRB2 CTRC CTSB CTSC CTSD CTSK CTSL CTSS CTTN CUZD1 CXCL1 CXCL17 CXCL2 CXCL8 CYB5D1 CYLD CYP4V2 CYP51A1 CYSLTR1 CYSTM1 DAP DAZAP2 DCAF10 DCAF5 DCAF7 DCLRE1C DCP2 DCTN1 DCTN4 DCTN5 DCUN1D1 DCUN1D4 DDAH1 DDIT3 DDX17 DDX18 DDX3X DDX42 DDX46 DDX5 DDX50 DDX6 DENND4C DEPP1 DERL2 DGCR2 DHRS3 DHX15 DIAPH1 DIP2A DIRAS3 DLK1 DMTF1 DNAJA1 DNAJB1 DNAJB9 DNAJC12 DNAJC16 DNAJC21 DNM1L DNMT3A DNTTIP2 DOCK5 DPP3 DPP4 DPYSL2 DSG2 DSP DST DSTN DTNA DTX1 DUOXA2 DUSP3 DYNC1H1 DYNC2H1 DYNLT3 DZIP3 EAF1 EBPL ECH1 ECI2 EDEM1 EDEM3 EDIL3 EDN3 EEF1A1 EEF1G EFCAB14 EFHC1 EFNA5 EGR1 EGR2 EHF EIF1 EIF2A EIF2B4 EIF2D EIF2S3 EIF3A EIF3F EIF3H EIF3I EIF3L EIF4A2 EIF4B EIF4G2 ELAPOR1 ELAVL4 ELF3 ELK3 ELL2 ELMO1 ELMO2 ELP2 EMC1 EML5 ENAH ENG ENKUR ENO1 ENO2 ENPP1 ENPP2 ENTPD3 ENTPD4 ENTPD6 EPRS1 ERAL1 EREG ERGIC3 ERICH1 ERLEC1 ERO1A ERO1B ERP44 ERRFI1 ESCO1 ESR1 ESYT1 ETAA1 ETFDH ETV1 EXOC2 EXOSC8 EXPH5 EYA3 EZR F3 FAABTP FABP5 FADS1 FAM107A FAM114A1 FAM167A FAM168B FAM171B FAM219B FAM228B FAM53C FAP FARSB FAT1 FBLIM1 FBXL5 FBXO7 FBXW8 FCER1G FDFT1 FDPS FGB FGL1 FGL2 FHIP2A FHIP2B FICD FILIP1L FKBP1A FKBP5 FKBP9 FLOT2 FLRT3 FLT1 FMOD FN1 FNDC3A FNDC3B FNIP1 FNIP2 FOCAD FOS FOXO1 FOXO3 FOXP1 FRMD4B FRY FTH1 FTL FTO FUS FXYD2 FXYD6 G0S2 G6PC2 GABARAP GAPDH GART GAST GC GCG GDA GDI2 GEM GFPT1 GGNBP2 GHITM GHRL GINM1 GLB1 GLG1 GLIS3 GLS GLTP GLUD1 GLUL GLYATL1 GLYCTK GMPPB GNAI1 GNAI3 GNAS GNAZ GNG4 GNL3 GNPDA1 GNS GOLGA3 GOLGA4 GOLGB1 GOLIM4 GOLM2 GOPC GP2 GPAM GPATCH2L GPATCH8 GPCPD1 GPI GPM6A GPN1 GPNMB GPR75-ASB3 GPRC5A GPX3 GPX8 GRAMD2B GRIA2 GRIA3 GRIA4 GRN GSE1 GSS GSTM3 GSTP1 GTF2H1 GTPBP10 GUCY1B1 H2AZ2 H3-3B HACD3 HADH HADHA HADHB HBP1 HBS1L HDLBP HECTD1 HEPACAM2 HERC1 HERC2 HERPUD1 HEXA HEYL HIF1A HIGD1A HIVEP2 HLA-A HLA-B HLA-DPA1 HLA-DRA HLA-E HMGB1 HMGN2 HMOX1 HNRNPA1 HNRNPA2B1 HNRNPC HNRNPD HNRNPDL HNRNPH1 HNRNPH2 HNRNPU HP1BP3 HPRT1 HS3ST3B1 HSD17B12 HSP90AA1 HSP90AB1 HSP90B1 HSPA1A HSPA1B HSPA1L HSPA5 HSPA6 HSPA8 HSPA9 HSPD1 HSPH1 HTT HUWE1 HYOU1 IAPP IARS1 IBTK ID2 IDS IFI16 IFI30 IFITM3 IFT122 IFT20 IGF1R IGFBP3 IGFBP5 IL24 IL32 IL6ST ILF2 INHBA INO80D INPP5B INS INSIG2 INSR INTS4 IPO9 IQGAP1 IRF2 IRF2BP2 IRF6 IRGM ITGA2 ITGA5 ITGA6 ITGB1 ITM2B ITPR1 ITPR3 JAK1 JAK2 JKAMP JMJD1C KANSL3 KARS1 KAT2A KAT6B KBTBD7 KCNJ2 KCNK16 KDM5A KIAA0319 KIAA1328 KIF3B KIF3C KIF5B KIF5C KIT KLC4 KLF10 KLF6 KLHL2 KLHL20 KLHL28 KLHL3 KLHL41 KLHL42 KMT2A KMT2C KMT2E KPNA2 KPNA6 KPNB1 KRCC1 KRIT1 KRT17 KRT18 KRT19 KRT7 KRT8 LAMC2 LAMP2 LAPTM4B LAPTM5 LARP1 LARP4B LARP7 LARS1 LAS1L LCLAT1 LCN2 LCP1 LDHA LDHB LDLR LEPR LGALS3BP LGALS8 LGMN LIMCH1 LIN7C LIPA LLGL2 LMAN1 LMCD1 LNPK LONP2 LOXL4 LPGAT1 LPIN1 LPIN2 LPP LRCH3 LRPPRC LRRC41 LRRC8B LRRFIP1 LRRN3 LSM12 LTBR LUC7L3 LUM LYZ M6PR MACF1 MADD MAGED1 MAGED2 MALL MAN1A1 MAP1B MAP1LC3B MAP2 MAP4 MAP4K4 MAPK1 MAPK10 MAPRE1 MAPRE2 MARCKS MARK1 MARK3 MARVELD2 MAST3 MATR3 MBNL1 MBNL2 MBOAT1 MBOAT4 MCMBP MDC1 MDH1 MDM2 MDM4 MEAK7 MED13L MED23 MEIS1 METTL13 METTL9 MFAP1 MFN1 MGP MIDEAS MIEF1 MIER1 MINDY2 MIOS MIPOL1 MKLN1 MKNK1 MLH3 MLXIPL MMP1 MMP2 MMP7 MMRN1 MMS19 MOB1B MORF4L1 MORF4L2 MPP1 MPZL3 MRC1 MRPS18B MRPS27 MRTFB MSMO1 MSN MT-ATP6 MT-ATP8 MT-CO1 MT-CO2 MT-CO3 MT-CYB MT-ND1 MT-ND2 MT-ND4 MT-ND4L MT-ND5 MT-ND6 MT1E MT2A MTERF2 MTF2 MTFR1L MTMR9 MTPAP MTRFR MTRR MTUS1 MUC13 MXD1 MXRA7 MYCBP2 MYCT1 MYEF2 MYG1 MYH10 MYL12A MYL12B MYL6 MYO1B MYO3A MYO5A MYO6 N4BP2L2 NAA20 NAE1 NAGA NAMPT NAPG NASP NAV1 NBEA NBPF10 NBPF8 NCEH1 NCF4 NCKAP1 NCOA4 NCOA7 NCOR1 NEBL NECAP2 NEDD4 NEDD9 NEMP1 NEU1 NEUROD1 NEXMIF NF1 NF2 NFATC3 NFE2L2 NFIB NFKBIA NFKBIZ NFXL1 NFYA NFYC NIPBL NIT1 NKTR NLE1 NMRAL1 NMT1 NNMT NOAZFP NOC3L NONO NOTCH2 NPC2 NPEPPS NPIPA7 NPM1 NPTX2 NPY NRP1 NT5C2 NT5DC3 NUB1 NUCB2 NUTF2 NXF1 OAT OCIAD1 OCLN OCRL ODC1 OGA OGT OLFM4 ONECUT2 OPHN1 ORAI3 OSBPL11 OSBPL2 OSBPL9 OTUD3 PABPC1 PABPC4 PAFAH1B1 PAFAH1B2 PAG1 PALLD PAM PAN3 PANK3 PAPOLA PAPPA2 PAPSS1 PAPSS2 PAQR5 PAQR8 PARD3 PARM1 PARP1 PARP14 PARP6 PARP9 PATJ PAX6 PCDH17 PCF11 PCK1 PCLO PCM1 PCMTD2 PCNP PCNX4 PCSK1 PCSK2 PCSK7 PDCD4 PDE2A PDE3B PDGFA PDGFRB PDHA1 PDHB PDIA3 PDK4 PDLIM3 PDS5A PDS5B PDZD8 PEAK1 PEBP1 PEG10 PELI2 PELO PEMT PENK PER2 PEX19 PEX3 PFKFB2 PFKM PFN2 PGAM1 PGK1 PGM1 PGM3 PHACTR2 PHACTR4 PHAF1 PHC1 PHF20L1 PHLDA1 PHLDB2 PI4KB PIAS1 PIGA PIGN PIGR PIGT PIK3C3 PIK3CB PIP4K2A PIP4K2C PITPNB PJA1 PJA2 PKM PLA1A PLA2G1B PLAT PLCB4 PLCE1 PLCXD3 PLEKHB2 PLIN2 PLK2 PLOD1 PLOD2 PLP2 PLS1 PLS3 PMPCA PNISR PNLIP PNLIPRP1 PNMA1 PNMA2 PNN PNPT1 POFUT1 POGZ POLR2B POMGNT2 PON2 POSTN PPFIA1 PPIA PPIB PPIG PPIL2 PPIP5K2 PPL PPM1E PPM1H PPP1CB PPP1R12B PPP1R14C PPP1R15B PPP1R2 PPP1R9A PPP2R5C PPT1 PPY PRCP PRDM4 PRDX1 PRDX3 PRELID3B PRG4 PRKAA1 PRKACB PRKAR1A PRKDC PRMT2 PROM1 PRORP PRP4K PRPF38A PRPF39 PRPF8 PRRC2C PRSS1 PRSS3 PRUNE2 PSAP PSKH1 PSMA1 PSMA2 PSMB1 PSMB4 PSMB5 PSMB6 PSMC6 PSMD11 PSMD12 PSMD14 PSME2 PTBP3 PTEN PTGR1 PTMA PTP4A1 PTP4A2 PTPN21 PTPRF PTPRM PTPRN PUM1 PUM2 PURA PXYLP1 PYCR1 QDPR QPCT QRICH1 RAB11A RAB11FIP1 RAB11FIP5 RAB18 RAB1A RAB21 RAB22A RAB34 RAB3B RAB6A RAC1 RACK1 RAD17 RAD9A RADX RALGAPA1 RAN RANBP2 RANBP6 RAP2B RASSF5 RBBP4 RBBP5 RBBP6 RBFA RBM10 RBM25 RBM33 RBM39 RBM4 RBM6 RBP4 RC3H1 RCAN1 RCAN3 RCHY1 RDH10 RDH11 RDX REEP3 REEP5 REG1A REG1B REG3A REG3G RESF1 RETREG2 REV3L RFLNB RFX6 RGPD1 RGPD6 RGS1 RGS16 RGS2 RGS4 RGS5 RHBDD2 RHEX RHOA RHOBTB3 RHOC RIC3 RIGI RIMS2 RIN2 RIOX2 RMND5A RNASE1 RND3 RNF10 RNF113A RNF213 RNGTT RNH1 RO60 ROBO2 RPL10 RPL12 RPL13 RPL13A RPL15 RPL17 RPL18A RPL19 RPL21 RPL23 RPL23A RPL27A RPL3 RPL37 RPL4 RPL41 RPL5 RPL7 RPL7A RPL7L1 RPL8 RPL9 RPLP0 RPLP1 RPN2 RPS11 RPS14 RPS17 RPS18 RPS19 RPS27A RPS3 RPS3A RPS4X RPS5 RPS6 RPS6KA1 RPS6KA3 RPS8 RPSA RRAGD RRM2B RSAD2 RTCB RTL10 RTL5 RTN4 RUBCN RUNDC1 RUNX2 RUSC1 RWDD2B S100A10 S100A11 S100A6 SAMSN1 SAR1A SAR1B SARAF SAT1 SATB1 SBF2 SBNO1 SCAF11 SCARB2 SCD SCD5 SCG2 SCG3 SCG5 SCGN SCRN1 SDCBP SDF2 SEC11C SEC13 SEC22C SEC23B SEC24C SEC24D SEC31A SEL1L SELENOT SEMA3A SEMA5A SEMA6B SEMA6D SENP5 SENP6 SEPTIN11 SEPTIN7 SERF2 SERINC1 SERINC3 SERPINA1 SERPINA3 SERPINB1 SERPINB6 SERPINB7 SERPINE1 SERPING1 SESN3 SESTD1 SET SETD2 SETD4 SETX SF3A3 SF3B1 SFPQ SFRP2 SGPL1 SGSM1 SH3BGRL SH3BGRL2 SH3BGRL3 SHISA2 SHISA9 SHISAL2B SHLD2 SIGMAR1 SIK2 SIKE1 SINHCAF SIPA1L1 SIRAL2 SKIC3 SKIL SKP1 SLC13A5 SLC16A9 SLC18A2 SLC25A34 SLC25A37 SLC25A38 SLC25A5 SLC25A6 SLC29A1 SLC2A2 SLC30A4 SLC30A7 SLC30A8 SLC31A1 SLC35F4 SLC35F6 SLC37A4 SLC38A2 SLC38A4 SLC39A10 SLC39A14 SLC39A6 SLC39A9 SLC40A1 SLC44A1 SLC44A4 SLC4A4 SLC6A4 SLC7A11 SLC7A2 SLC7A8 SLK SLPI SMAD2 SMAD7 SMARCA5 SMARCC1 SMARCC2 SMARCE1 SMC1A SMC2 SMC6 SNAP25 SNRNP200 SNRPN SNURF SNX13 SNX17 SNX2 SNX27 SNX3 SOCS2 SOCS6 SOD2 SON SORBS2 SORL1 SORT1 SOS2 SOX4 SP100 SPARC SPART SPATA20 SPECC1L SPG11 SPG7 SPIN1 SPINK1 SPINT2 SPP1 SPTAN1 SPTBN1 SQSTM1 SREK1 SRP14 SRP68 SRP9 SRPRA SRPRB SRSF11 SRSF2 SRSF3 SRSF6 SRSF7 SSR1 SSR2 SSR4 SST ST13 ST3GAL1 ST8SIA3 STAMBP STARD7 STAT1 STAT3 STAT5B STAU1 STC1 STEAP4 STIM2 STK17B STMN1 STMN2 STON2 STT3A STX12 STX16 STXBP1 SUCLA2 SUGP2 SUMF2 SUPT16H SUSD6 SWAP70 SYAP1 SYCN SYNC SYNCRIP SYNE1 SYNE2 SYT11 SYT4 TACC1 TAF7 TALDO1 TANC2 TAOK1 TAP2 TAPBP TARDBP TARS1 TASOR TBC1D24 TBC1D30 TBC1D8B TBK1 TBL1XR1 TCF4 TCN1 TCN2 TCP1 TENT5A TENT5C TES TFF1 TFRC TGFB3 TGFBI TGFBR1 TGM2 THBS1 THOC2 THUMPD1 TIA1 TIGD6 TIMM21 TIMP1 TIMP3 TLK1 TM4SF1 TM4SF4 TM9SF1 TM9SF2 TMBIM6 TMCC3 TMED10 TMED2 TMED3 TMED4 TMED8 TMEM106C TMEM167A TMEM176B TMEM202 TMEM209 TMEM230 TMEM245 TMEM248 TMEM263 TMEM33 TMEM45A TMEM45B TMEM50B TMEM59 TMOD1 TMSB10 TMSB4X TMX4 TNFAIP2 TNFAIP6 TNPO3 TNRC6A TOB1 TOM1L1 TOP2B TOPORS TOR1AIP2 TP53BP1 TPCN1 TPI1 TPM1 TPM3 TPM4 TPSAB1 TPT1 TRANK1 TRAPPC11 TRIB1 TRIB3 TRIM13 TRIM26 TRIM33 TRIP12 TRIP4 TRIQK TRPA1 TRPM7 TSC1 TSC22D1 TSG101 TSPAN3 TSPAN7 TSPAN8 TSPYL1 TSPYL5 TTC14 TTC17 TTC19 TTC21A TTC3 TTC33 TTC39A TTC39C TTC5 TTL TTLL7 TTN TTR TUBA1A TUBA1B TUBA4A TUBB TUBGCP6 TULP4 TUT4 TVP23B TXLNA TXNIP TXNRD1 TYK2 TYW5 UACA UBAP2L UBB UBC UBE2D3 UBE2G1 UBE2Q1 UBE4A UBL7 UBR1 UBR2 UBR4 UBXN7 UCK1 UGCG UGDH UNC13B UNC5D UNC80 UPK3BL1 UPP1 UQCRB UROD USP11 USP15 USP22 USP34 USP37 USP4 USP47 USP51 USP53 USP54 USP9Y UTP20 VAPA VCAN VDAC3 VIL1 VIM VKORC1 VMA21 VMP1 VOPP1 VPS11 VPS13A VPS13B VPS13C VPS39 VPS45 VSIG10 VSIR VWA5A VWF WARS1 WASF2 WDPCP WDR44 WDR48 WDR59 WDR6 WNK3 WNT5A WRNIP1 WSB1 WSB2 WSCD2 WTAP XRCC5 XRCC6 XRN1 YIPF6 YWHAB YWHAE YWHAQ YWHAZ ZBTB38 ZBTB43 ZC3H11A ZC3H11D ZC3HAV1 ZCCHC18 ZDHHC5 ZDHHC7 ZDHHC9 ZEB1 ZFAND5 ZFP1 ZFP2 ZFP62 ZFP82 ZFP90 ZFR ZFY ZHX3 ZKSCAN1 ZKSCAN4 ZMYM2 ZMYM5 ZNF10 ZNF106 ZNF132 ZNF136 ZNF142 ZNF160 ZNF165 ZNF177 ZNF207 ZNF211 ZNF224 ZNF263 ZNF268 ZNF277 ZNF280B ZNF285 ZNF286A ZNF292 ZNF3 ZNF331 ZNF333 ZNF337 ZNF33A ZNF33B ZNF395 ZNF420 ZNF429 ZNF433 ZNF439 ZNF441 ZNF442 ZNF445 ZNF468 ZNF471 ZNF507 ZNF525 ZNF559 ZNF567 ZNF571 ZNF585A ZNF585B ZNF595 ZNF605 ZNF611 ZNF638 ZNF644 ZNF655 ZNF7 ZNF700 ZNF718 ZNF766 ZNF772 ZNF791 ZNF799 ZNF816 ZNF83 ZNF84 ZNF85 ZNF850 ZNF860 ZNF90 ZNF91 ZSCAN32 ZSWIM1 ZZZ3
Column: supp_gr.212720.116_Supplemental_Table_S4.xlsx-NonT2D_genes_selected-Unnamed_5
Caption: Supplemental Material

Paper: PMC5287227 (part 1 of 6)
